Paper: PMC12333759
Gene lists read by software from the paper's tables and supplementary files (Rummagene). Names were converted to human gene symbols, whatever the organism studied; row order is not kept.

Column: hc9-9-e0608-s001.docx-1-ANTIBODY
Genes (18): CD14, CD27, CCR7, PTPRC, CD163, TFRC, CD19, CD40, CD38, CCR2, CD8A, CD4, CX3CR1, NCAM1, CR2, CD80, MRC1, FAS
